Paper: PMC11546291
Source: Rummagene, which extracts columns of genes from supplementary tables. Genes are given as human symbols even where the study used another organism, and not in the table's order.

Column: mmc2.xlsx-Sheet1-Unnamed_3
Genes (527): ABCA13, ABCE1, ACAA2, ACACA, ACADVL, ACAT1, ACLY, ACO1, ACOT13, ACOT7, ACOT9, ACOX1, ACP1, ACSF2, ACSL3, ACSL4, ACSL5, ACTBL2, ACTN4, ACTR1A, ACTR2, ADD1, ADI1, ADISSP, ADNP, AFP, AGXT, AKR1B10, AKR1C1, AKR1C3, ALDH18A1, ALDH1B1, ALDH4A1, ALDOA, ALDOC, ANXA11, ANXA4, ANXA5, ANXA6, AP2M1, APEX1, AQR, ARAP1, ARID3A, ARPC4, ARSL, ASPSCR1, ATIC, ATP1A1, ATP5F1A, ATP5F1B, ATP5IF1, ATP5MG, ATP5PB, ATP5PD, ATP5PO, AUH, B4GALT2, BAG2, BCAP31, BCLAF1, BRD3, BZW1, C19orf53, C1QBP, C9orf78, CAB39, CACYBP, CAD, CAND1, CANX, CAP1, CAPZA1, CAPZB, CASP6, CBX3, CCT3, CCT4, CCT5, CCT6A, CCT8, CD2BP2, CDK1, CDKL5, CDV3, CDYL, CEBPZ, CES1, CFAP20, CFAP210, CFDP1, CFL1, CHD4, CHMP4B, CISD1, CISD2, CKAP5, CLIC1, CLTA, CLTC, CMTR1, CNN3, CNOT1, COPA, COPB2, COX4I1, CPPED1, CPSF1, CPSF7, CREB1, CS, CSE1L, CSNK2A2, CTNNBL1, CYB5R3, CYCS, DBI, DCUN1D5, DDAH2, DDX17, DDX46, DDX5, DHRS2, DHX15, DHX36, DHX9, DLD, DNAJC8, DSTN, DUS1L, DYNC1H1, DYNLL1, ECH1, ECI2, EDF1, EEA1, EEF1B2, EEF1D, EEF1G, EEF2, EHD4, EHHADH, EHMT2, EIF2B2, EIF3A, EIF3D, EIF3L, EIF4A1, EIF4E, EIF5, ELAC2, EMC1, EML6, ENO1, EOMES, EPB41L2, EPRS1, EPS15L1, ERH, ERLIN1, ERLIN2, ERP29, ESF1, EYA3, EZR, FABP1, FABP5, FASN, FAU, FBXO45, FDFT1, FDPS, FEN1, FKBP2, FKBP5, FLII, FLNA, FLNB, FRA10AC1, FSCN1, FTL, GALM, GAPDH, GART, GATAD2A, GBF1, GDI2, GGPS1, GLS, GLUD1, GMNN, GNPAT, GOT2, GPI, GPS1, GRPEL1, GSE1, GSTK1, GSTO1, GTF2F1, GTF2I, H1-10, H1-2, H1-4, H2BC13, H2BC14, H2BC15, H2BC5, H4C1, H6PD, HADHA, HADHB, HARS2, HDAC1, HDGF, HDGFL2, HIBCH, HINT1, HMGA1, HMGA2, HMGB1, HMGB2, HMGCL, HMOX2, HNMT, HNRNPA1, HNRNPA2B1, HNRNPC, HNRNPD, HNRNPF, HNRNPK, HNRNPL, HNRNPM, HNRNPU, HSD17B4, HSDL2, HSP90AA1, HSP90AB1, HSP90B1, HSPA4, HSPA5, HSPA8, HSPA9, HSPD1, HSPE1, HSPH1, HYOU1, IARS2, IDE, IDH1, IDI1, IFNB1, IK, IMPDH2, INPPL1, INTS3, IPO5, IRAK3, IRF2BP2, ITPA, JMJD1C, KHSRP, KRT18, LASP1, LBR, LDHA, LMAN1, LMNA, LRPAP1, LRPPRC, LRRC59, MANF, MAPRE1, MAPRE2, MBD2, MBD3, MCEE, MCM5, MDH1, MDH2, MGST1, MIF, MINPP1, MRPL12, MRPL39, MRPL47, MTA1, MTA2, MTHFD1L, MTHFD2, MTHFS, MTOR, MYH10, MYO10, NANS, NAP1L1, NCAPD3, NCOR1, NIBAN2, NME2, NOLC1, NONO, NPEPPS, NPM1, NQO1, NSFL1C, NUCKS1, NUCLEOLIN, NUDT21, NUP133, NUP205, NUP93, OLA1, OXNAD1, P4HB, PACSIN2, PAFAH1B1, PAFAH1B2, PAICS, PAK2, PARK7, PCBP1, PCBP2, PCK2, PCMT1, PCNA, PCNP, PDCD10, PDCD5, PDIA3, PDIA4, PDLIM1, PDPR, PDS5A, PDZRN4, PEBP1, PEG3, PFKL, PFKP, PFN1, PGD, PGK1, PGLS, PGP, PHB1, PHB2, PHC2, PHGDH, PIN4, PIPOX, PKM, PMVK, PNPO, PNPT1, POR, PPA1, PPA2, PPAT, PPIA, PPIB, PPIF, PPME1, PRDX1, PRDX3, PRDX6, PRKAA1, PRKCSH, PRKDC, PRMT5, PROX1, PRPF19, PRPF40A, PSAT1, PSMA1, PSMA6, PSMB2, PSMB3, PSMC1, PSMC2, PSMC6, PSMD3, PSME1, PSME3IP1, PSPH, PTGES3, PTMA, PUF60, QPRT, RAB1A, RAN, RANBP1, RANBP2, RBBP7, RBM10, RBM17, RCC2, RCOR1, RCOR2, RECQL, RNMT, ROCK2, RPA1, RPL10A, RPL11, RPL12, RPL14, RPL17, RPL23A, RPL27, RPL27A, RPL29, RPL30, RPL36, RPL5, RPL7A, RPLP2, RPN1, RPS10, RPS13, RPS14, RPS16, RPS19, RPS20, RPS21, RPS25, RPS3, RPS5, RPS9, RRBP1, RSL1D1, SAMD7, SAR1A, SARNP, SARS2, SBDS, SCP2, SDHA, SEC22B, SEC31A, SEC62, SERBP1, SERPINH1, SF1, SF3B1, SF3B2, SFPQ, SGTA, SHMT2, SIGLEC7, SLC25A1, SLC25A5, SLC25A6, SLC35B2, SMARCC1, SMC2, SMC3, SMC4, SND1, SNRPA, SNRPA1, SNTA1, SOD1, SOD2, SPAG5, SPTBN1, SRGAP2, SRP14, SRP72, SRSF3, SSB, SSBP1, SSR3, STARD10, STIP1, STOML2, SUB1, SUMO2, SUPT16H, TARS1, TCOF1, TCP1, THUMPD1, TIMCC, TKT, TLN1, TMA7, TMEM43, TMSB10, TPM4, TRAP1, TRIM25, TRIR, TSN, TSNAX, TUFM, TXN, TXNDC5, TXNRD1, UBE2T, UGDH, USP7, VAPA, VASP, VCL, VCP, VDAC1, VDAC2, VDAC3, VIL1, VKORC1, VPS26A, WIZ, XRCC1, XRCC5, XRCC6, YARS1, YWHAB, YWHAE, YWHAG, YWHAQ, YWHAZ, ZMPSTE24, ZMYND8, ZNF512B, ZNF592, ZNF687, ZRANB2

Column: mmc3.xlsx-Sheet1-Unnamed_1
Genes (369): ABCE1, ACADVL, ACLY, ACO1, ACOT13, ACOT7, ACOT9, ACOX1, ACSF2, ACSL4, ACSL5, ACTBL2, ACTG1, ACTR1A, ADISSP, AGXT, AKR1C1, ALDH18A1, ALDH1B1, ALDH4A1, ALDOA, ALDOC, ANXA11, ANXA5, ANXA6, APEX1, AQR, ARAP1, ARID3A, ARPC4, ARSL, ATIC, ATP5F1A, ATP5F1B, ATP5IF1, ATP5PD, ATP5PO, BAG2, BCAP31, BZW1, C1QBP, CAB39, CAD, CAND1, CANX, CAP1, CAPZA1, CAPZB, CASP6, CBX3, CCT3, CCT4, CCT5, CCT6A, CCT8, CD2BP2, CDK1, CDV3, CDYL, CES1, CFAP20, CFDP1, CFL1, CHD4, CISD2, CKAP5, CLIC1, CLTC, CNN3, COPA, COPB2, COX4I1, CPPED1, CPSF1, CPSF7, CREB1, CS, CSNK2A2, CYB5R3, CYCS, DBI, DCUN1D5, DDAH2, DDT, DDX17, DDX46, DHRS2, DHX36, DNAJC8, DUS1L, DYNC1H1, ECH1, ECI2, EDF1, EEA1, EEF1A1, EEF1B2, EEF1D, EEF1G, EEF2, EHD4, EIF2B2, EIF3C, EIF4A1, EIF4E, EIF5, EIF5A, EMC1, ENO1, EPB41L2, EPRS1, ERH, ERLIN2, EZR, FABP1, FABP5, FASN, FDPS, FEN1, FKBP2, FLII, FLNA, FLNB, FSCN1, FTL, GALM, GAPDH, GARS1, GART, GLUD1, GMNN, GOT2, GPI, GPS1, GRPEL1, GSPT1, GSTK1, GSTO1, GTF2I, H2AC14, H2AZ2, H2BC10, H2BC13, H2BC14, H2BC15, H2BC5, H2BC9, H3C13, H6PD, HADHA, HADHB, HDAC1, HIBCH, HINT1, HMGA1, HMGB1, HMGCL, HNMT, HNRNPA1, HNRNPF, HNRNPK, HNRNPU, HSD17B4, HSP90AA1, HSP90AB1, HSP90B1, HSPA1B, HSPA4, HSPA5, HSPA8, HSPA9, HSPD1, HSPE1, HYOU1, IARS2, IDE, IDI1, IPO5, LASP1, LBR, LDHA, LMAN1, LMNA, LRPAP1, LRPPRC, MAGOH, MANF, MAPRE1, MBD2, MBD3, MCEE, MDH1, MDH2, MGST1, MIF, MINPP1, MRPL12, MRPL47, MTA1, MTA2, MTHFD1L, MTHFS, MTOR, MYH10, NAP1L1, NCAPD3, NCOR1, NIBAN2, NME2, NONO, NPEPPS, NPM1, NQO1, NSFL1C, NUCKS1, NUCLEOLIN, NUP133, NUP205, NUP93, P4HB, PACSIN2, PAFAH1B1, PAFAH1B2, PAICS, PARK7, PCBP1, PCBP2, PCK2, PCNA, PCNP, PDCD5, PDIA3, PDIA4, PDLIM1, PEBP1, PFKL, PFKP, PFN1, PGAM1, PGD, PGK1, PGLS, PGP, PHB1, PHB2, PHGDH, PIPOX, PKM, PNPO, PNPT1, PPA1, PPA2, PPAT, PPIA, PPIB, PPIF, PRDX1, PRDX3, PRDX6, PRKCSH, PRMT5, PRPF19, PSAT1, PSMA1, PSMA6, PSMB2, PSMB3, PSMC1, PSMC2, PSMC6, PSME1, PSME3IP1, PSPH, PTGES3, PTMA, PUF60, QPRT, RAB1A, RAN, RANBP1, RANBP2, RBBP7, RCC2, RCOR1, RCOR2, RECQL, ROCK2, RPL10A, RPL27, RPL7A, RPN1, RPS10, RPS16, RPS21, RPS27A, RPS3, RPS9, RRBP1, SAR1A, SARS2, SEC22B, SEC31A, SEC62, SERPINH1, SF1, SF3B1, SF3B2, SGTA, SHMT2, SLC25A1, SLC25A13, SLC25A22, SLC25A5, SLC25A6, SLC35B2, SMC3, SND1, SNRPA1, SNTA1, SOD1, SPTBN1, SRGAP2, SRP14, SRP72, SSB, SSBP1, SSR3, ST13, STIP1, STMN1, STOML2, SUB1, TARS1, TCP1, THUMPD1, TKT, TLN1, TMSB10, TNPO1, TPM4, TRAP1, TRIM25, TRIR, TSNAX, TUBA1B, TUFM, TXN, TXNDC5, TXNRD1, UBE2T, UGDH, USP7, VCL, VCP, VDAC1, VDAC2, VDAC3, VIL1, VPS26A, WIZ, XRCC1, XRCC5, YWHAB, YWHAE, YWHAG, YWHAQ, YWHAZ, ZMPSTE24, ZRANB2

Column: mmc4.xlsx-Sheet1-Unnamed_1
Genes (374): ACAA2, ACADVL, ACAT1, ACLY, ACOT7, ACOT9, ACOX1, ACP1, ACSL3, ACSL5, ACTBL2, ACTG1, ACTN4, ACTR1A, ADD1, ADISSP, ADNP, AFP, AGXT, AKR1C1, AKR1C3, ALDH18A1, ALDH4A1, ALDOA, ANXA11, ANXA5, ANXA6, AP2M1, APEX1, AQR, ARAP1, ARID3A, ARSL, ASPSCR1, ATP1A1, ATP5F1A, ATP5F1B, ATP5IF1, ATP5MG, ATP5PB, ATP5PD, ATP5PO, AUH, BCAP31, BCLAF1, BRD3, C19orf53, C9orf78, CAD, CAND1, CANX, CAP1, CAPZA1, CAPZB, CBX3, CCT3, CCT4, CCT5, CCT6A, CCT8, CD2BP2, CDK1, CDYL, CES1, CFAP20, CFDP1, CFL1, CHD4, CHMP4B, CISD1, CISD2, CKAP5, CLIC1, CLTA, CLTC, CMTR1, CNN3, CNOT1, CPSF1, CS, CSE1L, CSNK2A2, CTNNBL1, CYB5R3, CYCS, DBI, DCUN1D5, DDAH2, DDT, DDX17, DDX5, DHRS2, DHX15, DHX9, DNAJC8, DYNLL1, ECH1, ECI2, EDF1, EEA1, EEF1A1, EEF1B2, EEF1D, EEF1G, EEF2, EHHADH, EHMT2, EIF3L, EIF4A1, EIF5A, EMC1, ENO1, EPB41L2, EPRS1, ERLIN1, ERLIN2, ESF1, EYA3, EZR, FABP5, FASN, FAU, FDFT1, FDPS, FEN1, FKBP5, FLII, FLNB, FRA10AC1, GAPDH, GARS1, GATAD2A, GLUD1, GMNN, GNPAT, GOT2, GPI, GPS1, GSTK1, GTF2F1, GTF2I, H1-10, H2AC14, H2BC10, H2BC13, H2BC14, H2BC9, HADHA, HADHB, HARS2, HDAC1, HDGF, HDGFL2, HIBCH, HINT1, HMGA1, HMGA2, HMGB1, HMGB2, HMGCL, HMOX2, HNRNPA1, HNRNPA2B1, HNRNPC, HNRNPD, HNRNPF, HNRNPL, HNRNPM, HNRNPU, HSD17B4, HSDL2, HSP90AB1, HSP90B1, HSPA4, HSPA5, HSPA8, HSPA9, HSPD1, HSPE1, HSPH1, IDE, IDH1, IDI1, IMPDH2, INTS3, IPO5, KHSRP, KRT18, LASP1, LDHA, LMNA, LRPAP1, LRPPRC, LRRC59, MAGOH, MAPRE1, MAPRE2, MBD2, MCEE, MDH2, MGST1, MIF, MINPP1, MRPL12, MRPL39, MRPL47, MTA1, MTA2, MTHFD1L, MTOR, NANS, NAP1L1, NIBAN2, NME2, NOLC1, NONO, NPM1, NQO1, NUCKS1, NUCLEOLIN, NUDT21, NUP133, NUP205, OLA1, P4HB, PAFAH1B1, PAICS, PARK7, PCBP1, PCBP2, PCK2, PCNA, PCNP, PDCD5, PDHA1, PDIA3, PDIA4, PDLIM1, PDS5A, PEBP1, PFKL, PFKP, PFN1, PGAM1, PGK1, PGLS, PGP, PHB1, PHB2, PHC2, PHGDH, PIN4, PIPOX, PKM, PNPO, PNPT1, PPA2, PPAT, PPIA, PPIB, PPIF, PPME1, PRDX1, PRPF19, PRPF40A, PSAT1, PSMA6, PSMB2, PSMB3, PSMC1, PSMD3, PSME3IP1, PTGES3, PTMA, QPRT, RAB1A, RAN, RANBP1, RANBP2, RBM10, RCOR2, RECQL, RNMT, RPA1, RPL10A, RPL11, RPL12, RPL14, RPL17, RPL23A, RPL27, RPL29, RPL30, RPL36, RPL7A, RPLP2, RPN1, RPS13, RPS14, RPS19, RPS20, RPS21, RPS25, RPS27A, RPS3, RPS5, RPS9, RRBP1, RSL1D1, SARS2, SBDS, SDHA, SEC22B, SEC31A, SEC62, SERBP1, SF3B1, SF3B2, SFPQ, SHMT2, SLC25A13, SLC25A5, SLC25A6, SLC35B2, SMARCC1, SMC3, SMC4, SND1, SNRPA, SNTA1, SOD2, SPTBN1, SRP14, SRP72, SSB, SSR3, ST13, STIP1, SUB1, SUMO2, TCOF1, TCP1, THUMPD1, TKT, TLN1, TMSB10, TPM4, TRIM25, TRIR, TSN, TSNAX, TUBA1B, TUFM, TXN, TXNDC5, UBE2T, UGDH, USP7, VASP, VKORC1, WIZ, XRCC5, XRCC6, YARS1, YWHAB, YWHAE, YWHAG, YWHAQ, YWHAZ, ZMYND8, ZNF512B, ZNF592, ZNF687, ZRANB2
